Paper: PMC6536064
Gene lists read by software from the paper's tables and supplementary files (Rummagene). Names were converted to human gene symbols, whatever the organism studied; row order is not kept.

Column: IDOJ-10-244.nxml--Major_EB_type
Caption: extracutaneous manifestations [Figure 1].[123] Mutations in at least 20 different genes can cause EB [**Table 1**]  Major EB types and their molecular causesEBSJEBJUPKRT5KRT14PLECKLHL24DSTEXPH 5CD151TGM5ITGB4COL17A1LAMA3 LAMB3LAMC2ITGA3ITGA6a6b4 IntegrinDEBKS
Genes (13): CD151 COL17A1 DST ITGA3 ITGA6 ITGB4 JUP KLHL24 KRT14 KRT5 LAMC2 PLEC TGM5
